Paper: PMC5220148
Source: Rummagene, which extracts columns of genes from supplementary tables. Genes are given as human symbols even where the study used another organism, and not in the table's order.

Column: bjc2016382a.nxml--Up
Caption: of the top 10 genes that were most differentially expressed can be found in **Table 2**  Top 10 upregulated and downregulated genesCELPGRAMD2CHP2CDHR1LRRC31ISM2KLHL32SLC19A3C10orf99NXPE4
Genes (10): ABCA6, ABI3BP, ADAMTS1, ADAMTS9, ANXA1, CYP1B1, DES, GSTM2, HDAC9, NAV3

Column: bjc2016382a.nxml--Down
Caption: of the top 10 genes that were most differentially expressed can be found in **Table 2**  Top 10 upregulated and downregulated genesCELPGRAMD2CHP2CDHR1LRRC31ISM2KLHL32SLC19A3C10orf99NXPE4
Genes (9): CDHR1, CHP2, GPR15LG, GRAMD2A, ISM2, KLHL32, LRRC31, NXPE4, SLC19A3

Column: bjc2016382x1.xlsx-Sheet1-ID; bjc2016382x1.xlsx-Sheet1-Symbol
Caption: Click here for additional data file
Genes (215): A1CF, A4GALT, ABCA6, ACSM3, ACTG2, ADAM12, AHNAK2, AKAP12, ALPK2, ANK2, ANKS4B, ANXA1, AOC3, APC, ARHGAP29, ARHGAP31, ARHGEF17, ATP2B4, BDH1, BIRC5, BMAL2, BNC2, CALD1, CCDC8, CCDC80, CD109, CD163, CDC42BPA, CDCA7, CDHR1, CDK14, CDX2, CEP170, CHP2, CHST11, CIITA, CKAP2, COLEC12, CYP1B1, CYP2B6, DCBLD2, DDC, DDR2, DES, DOCK4, DPYSL3, DZIP1, EBP, ELK3, EPHB3, EVC, EVI2B, EVL, FAT1, FBXO32, FCGR2B, FER, FERMT2, FGFR1, FGFR4, FLT4, FMNL3, FOXA2, GBP5, GFPT2, GGCT, GGT5, GIPC2, GJB1, GLIS2, GPA33, GPC6, GPR160, GPSM1, GSTM2, GUCY1A1, GULP1, GYG2, H2AX, H2BC13, H4C8, HDAC9, HEG1, HLA-DPB1, HLA-DRA, HMMR, HNF4G, HOOK1, IFI16, IL6ST, IL7R, INPP5J, ISG20, ISX, ITPR1, IYD, JAM2, KCNMA1, KHK, KIF11, KIF15, KIFC3, KLF6, KRT80, LGR5, LRRK2, LYST, MALT1, MAP1B, MEIS1, MEIS2, MGST1, MLXIPL, MMAB, MPDZ, MSI1, MYB, MYH11, MYLK, MYO5A, NAV3, NCF2, NCKAP1L, NEXN, NIN, NLRP1, NLRP3, NOP53, NOTCH4, NOX1, NOX4, NR3C1, NRP1, NRP2, OSMR, PALLD, PARVG, PCDH7, PDCD4, PDE4B, PDLIM7, PHLDB2, PIP5K1B, PLCB4, PLK2, PLK3, PLXND1, POC1A, PPARG, PPFIBP1, PPP1R1B, PREX2, PRLR, PRRX1, PTPRM, QKI, RAI14, RAVER2, RBP2, RGS2, ROR2, RPL14, RPL36A, RUNX2, SAMD4A, SAMD9, SAPCD2, SCD, SEMA7A, SFRP2, SGIP1, SLC15A3, SLC19A3, SLC25A5, SLC2A3, SLC39A5, SNRPF, SPART, SPIRE2, SRI, STAB1, SUCLG1, SULT1B1, SVIL, SYNE1, SYNM, SYNPO2, TAGLN, TANC2, TBC1D9, TEK, TFAP4, THRA, TIE1, TLN1, TLR1, TNS1, TOP1MT, TPD52, TRABD2A, TRIO, TRPS1, TSPAN12, TUBA1A, TYROBP, UCHL1, UNC13D, VIM, WNK2, WNK4, WWC2, XK, ZEB1, ZEB2, ZNF469
